Paper: PMC12236035
Gene lists read by software from the paper's tables and supplementary files (Rummagene). Names were converted to human gene symbols, whatever the organism studied; row order is not kept.

Column: 40001_2025_Article_2844.nxml-Table_6-Gene
Genes (31): ABCA7, AHSP, ANKRD9, ARG1, ARL17A, C9orf78, CEACAM1, CLCN3, EFHC2, FAHD1, GPR42, HLA-DPA1, KAT2B, LILRA5, MFN2, MMRN1, MYCT1, NQO2, PF4, PPBP, PROS1, SELP, SERPINA1, SMOX, STOM, THBS1, TREML1, UGCG, WIPI1, XK, ZNF254

Column: 40001_2025_Article_2844.nxml-Table_7-Gene
Genes (10): ABCA7, ARG1, ARL17A, CEACAM1, NQO2, PF4, SELP, SERPINA1, THBS1, TREML1

Column: 40001_2025_Article_2844.nxml-Table_8-targetGene
Genes (5): ARG1, FZD1, GCLC, NQO1, TP53INP1

Column: 40001_2025_Article_2844.nxml-Table_9-Tested_genes
Genes (10): ARG1, CAT, CYBB, FZD1, GAPDH, GCLC, HMOX1, NQO1, SOD1, TP53INP1
